Source: Rummagene, which extracts columns of genes from supplementary tables. Genes are given as human symbols even where the study used another organism, and not in the table's order.

Genes (44): RIGI, GSDMA, GPX4, NLRP3, NAIP, ELANE, MAPK8, CASP8, PLCG1, IL6, IL18, NLRP2, APIP, CASP3, DHX9, NLRP9, CASP6, NFKB2, PRKACA, NOD1, NLRC4, IL1B, CASP1, GSDMB, CASP4, SCAF11, NOD2, NLRC3, GSDMC, NLRP12, TNF, CASP5, GSDMD, NLRP6, TIRAP, IFI16, GSDME, NLRP7, CASP9, MAPK9, NLRP1, NFKB1, PJVK, AIM2
Column: fonc-12-991165.nxml--Genes
Caption: literature (30–37). The names and abbreviations of the 44 pyroptosis-related genes are shown in **Table 1**  Pyroptosis gene membersAIM2CASP1CASP3CASP4CASP5CASP6CASP8CASP9ELANEGPX4GSDMAGSDMBGSDMCGSDMDGSDMEIL18IL1BIL6NLRC4NLRP1NLRP2NLRP3NLRP6NLRP7NOD1NOD2PJVKPLCG1PRKACASCAF11TIRAPTNFAPIPDHX9NLRP9NAIPIFI16NFKB1DDX58MAPK8NLRC3NLRP12MAPK9NFKB2

Paper: PMC9556775
